Paper: PMC4348595
Source: Rummagene, which extracts columns of genes from supplementary tables. Genes are given as human symbols even where the study used another organism, and not in the table's order.

Column: BMRI2015-347571.nxml--SNF2_enzyme
Caption: patients with malignant lymphoma, whereas CHD3 was the most frequently mutated gene in AML (**Table 2**)  ICGC data for the SNF2 enzymesSMARCA4/Brg1SMARCA2/BrmSMARCA5/SNF2HSMARCA1/SNF2LCHD1CHD2CHD3CHD4CHD5CHD6CHD7CHD8CHD9HELLSCHD1LSRCAPEP400INO80SMARCAD1/Etl1RAD54BRAD54LATRXArip4SMARCA3TTF2SHPRHBTAF1ERCC6SMARCAL1ZRANB3
Genes (24): ATRX, BTAF1, CHD1, CHD1L, CHD2, CHD3, CHD4, CHD5, CHD6, CHD7, CHD8, CHD9, EP400, ERCC6, HELLS, HLTF, INO80, RAD54B, RAD54L, SHPRH, SMARCAL1, SRCAP, TTF2, ZRANB3
